Gene lists read by software from the paper's tables and supplementary files (Rummagene). Names were converted to human gene symbols, whatever the organism studied; row order is not kept.

Genes (198): ABCB10, ABCB7, ABCC1, ACAD9, ACADM, ACIN1, ACLY, ACOT1, AFG3L2, AGPS, AK2, AK4, ALDH18A1, ALDH1B1, ALDH7A1, APMAP, APOB, ARG1, ATAD3B, ATP2A2, ATP6V0A2, BCS1L, CASP14, CAT, CCT3, CCT4, CCT8, CDC5L, CFL1, CIT, CLPX, COQ6, CPT1A, CPT2, CST4, DBT, DDX17, DDX21, DDX27, DDX3X, DDX5, DHX15, DHX9, DKC1, DNAJA3, DSC1, DSG1, DSP, ECE1, ECI1, ECI2, EFTUD2, EIF3B, ETFB, FASTKD2, FASTKD4, FAU, FBL, FLG, FLNA, FLNB, FMNL2, FN1, FUBP1, GFM1, GNA11, GNAI2, GPI, GTPBP4, H1-0, HLA-A, HMGB1, HMOX1, HNRNPA0, HNRNPA3, HNRNPAB, HNRNPDL, HNRNPM, HNRNPUL1, HNRNPUL2, HP1BP3, HSPA4, IDH3A, IDH3B, IGF2BP1, ILF3, JUP, KHSRP, KIDINS220, KPLCE, KPNB1, LDLR, MATR3, MBOAT7, MMUT, MRPL15, MRPS2, MRPS5, MRPS9, MT-ND4, MTCH1, MTX1, MYO1B, NCEH1, NDUFB5, NDUFV1, NEFL, NOC3L, NONO, NOP2, NOP56, NOP58, NRCAM, OPA1, OXA1L, PABPN1, PCBP1, PES1, PITRM1, PKP1, PLEC, PLPP2, PLXNB2, PNN, PRDX1, PRPF19, PRPF6, PRPF8, RACK1, RALY, RAN, RBM12B, RBM14, RHOT2, RNPS1, RPF2, RPL17, RPL21, RPL23A, RPL27A, RPL35A, RPL6, RPL9, RPS10, RPS14, RPS15A, RPS16, RPS17, RPS19, RPS2, RPS20, RPS23, RPS25, RPS3, RPS3A, RPS4X, RPS5, RPS7, RPS9, RSL1D1, SAP18, SBSN, SCARB2, SERPINB12, SLC25A10, SLC25A12, SLC35B2, SLC38A2, SLC7A5, SNRNP200, SNW1, SRSF1, SRSF6, SRSF7, SRSF9, STT3A, STX4, SUCLA2, SUCLG1, SUN2, SURF4, SYNCRIP, TAF15, TCP1, TGM1, TGM2, TGM3, TOP2A, TRA2A, TRIM27, TUBB4B, UBTF, VAT1, VTN, XPNPEP3, XRCC5, YWHAE, ZNF326
Column: 41389_2020_225_MOESM1_ESM.docx-0-Supplementary_Table_1_List_of_EGFR-interacting_proteins_2
Caption: than two standard deviations (SD) above the mean ratio (i.e., above 6.92, 7.92, and **1**)  Supplementary Table 1, 2, and 3

Paper: PMC7176650
